Paper: PMC4456163
Source: Rummagene, which extracts columns of genes from supplementary tables. Genes are given as human symbols even where the study used another organism, and not in the table's order.

Column: pone.0128350.s008.docx-0-Gene_Symbol
Caption: binomial distribution, 77 DEG (false discovery rate (FDR 10%) were detected (S3 Fig and **S2 Table**)  The differentially expressed genes (DGE) obtained between High and Low groups based on genomic estimated breeding values (GEBV) for intramuscular fat (IMF) percentage in Nellore steers with FDR < 10%.(DOCX)  Click here for additional data file
Genes (70): CNN2 GJC1 FBXL4 PRND PHTF2 EMILIN1 STAT5A SLC7A4 MYOF MIA2 CSRP3 GYPC COL4A1 MLF1 HSPB7 TGM2 GRM4 FAM184B B3GALNT2 STBD1 KLHL33 PLAAT1 GALNT18 RGS16 ASB12 TPX2 PERP ADGRF5 SPARC PFKFB2 MYOM3 MOSPD1 LMOD3 CKAP4 FAM151B RNF128 ASB16 ZNF385C PGM1 NT5C3A RNF213 MYBPH TGFB1I1 PRKAA2 ANK3 COL4A2 CAPN6 HPCAL1 ELN PRRX1 PLEKHH3 ADAMTS12 ADAM19 FLNA FAM174B FBXO32 PTAFR FLNC RAPGEF2 FAM110D MYLK2 ASB11 ASB14 ANKRD2 MITF ARHGEF17 RNF145 DRC8 COL5A3 HTATIP2
